Source: Rummagene, which extracts columns of genes from supplementary tables. Genes are given as human symbols even where the study used another organism, and not in the table's order.

Genes (17): ABCB1, ATF2, CREB1, CSF2, CYP7A1, ERBB2, FOS, IL1B, IL6, MMP13, NFKB1, NR1I2, PLA2G4A, REL, RELA, TNF, TRPV1
Column: 41598_2025_32898_MOESM1_ESM.pdf-0-STITCH

Genes (24): ABCB1, AHR, ALOX5, ATXN2, BRCA1, CTSD, CYP3A4, DDX20, KDM4E, KEAP1, MAOA, MAOB, MAP2K2, NAPEPLD, NFE2L2, NPC1, NR3C1, POLI, PPARG, RAB9A, RXRA, SMN1, SMPD3, TDP1
Column: 41598_2025_32898_MOESM1_ESM.pdf-0-Unnamed_0

Genes (22): ABRAXAS1, ARNT, ATM, BRCA1, CHEK2, DDX20, ESR1, GEMIN2, H2AX, HSP90AA1, KEAP1, MED1, NCOA1, PALB2, POLI, PPARGC1A, RAB9A, RBBP8, RXRA, SNRPD1, TP53, UIMC1
Column: 41598_2025_32898_MOESM1_ESM.pdf-0-ChEMBL

Genes (35): BDH2, CNP, EFTUD2, HSPE1, MRPL49, PHPT1, PSMC1, PSMC2, PSMC3, PSMC4, PSMC5, PSMC6, PSMD1, PSMD10, PSMD11, PSMD12, PSMD13, PSMD14, PSMD2, PSMD3, PSMD5, PSMD6, PSMD7, PSMD8, RPS10, RPS11, RPS12, RPS13, SFN, YWHAB, YWHAE, YWHAG, YWHAH, YWHAQ, YWHAZ
Column: 41598_2025_32898_MOESM1_ESM.pdf-1-Unnamed_2

Genes (40): HSPD1, NMD3, RPL10, RPL10A, RPL11, RPL12, RPL13, RPL13A, RPL14, RPL15, RPL17, RPL18, RPL18A, RPLP0, RPLP1, RPLP2, RPS15, RPS15A, RPS16, RPS17, RPS18, RPS19, RPS2, RPS20, RPS23, RPS24, RPS25, RPS26, RPS27, RPS28, RPS3, RPS3A, RPS4X, RPS5, RPS6, RPS7, RPS8, RPS9, RPSA, SLC3A2
Column: 41598_2025_32898_MOESM1_ESM.pdf-2-RPS14

Genes (40): ACACA, ACAT2, ACO2, ACTB, ACTC1, ACTG1, ACTL6A, ACTR2, ANP32B, ANP32E, ARPC1B, HSPA5, NUDT1, PGD, PGLS, RPL22, RPL23, RPL23A, RPL24, RPL26, RPL27, RPL27A, RPL28, RPL3, RPL30, RPL31, RPL32, RPL34, RPL35, RPL35A, RPL36, RPL37A, RPL38, RPL4, RPL5, RPL6, RPL7, RPL7A, RPL8, RPL9
Column: 41598_2025_32898_MOESM1_ESM.pdf-3-RPL21

Genes (33): AARS1, ACTN1, ACTN4, ACTR1A, ACTR3, ADH5, ADK, ADSL, ADSS2, AGPS, AHCY, AHSA1, AIMP1, AK2, AKR1A1, AKR7A2, APEH, APRT, ARF1, ARF4, ARF5, ARF6, ARL2, ARL6IP1, ARL8B, ARPC3, ARPC4, ARPC5, CAP1, ENO1, LYPLA1, NAPA, NUDT5
Column: 41598_2025_32898_MOESM1_ESM.pdf-4-ARPC2

Genes (39): ABCE1, ABCF1, ACLY, ANO6, ANXA1, ANXA11, ANXA2, ANXA4, ANXA5, ANXA6, ANXA7, AP1B1, AP2A1, AP2A2, AP2B1, AP2M1, AP2S1, AP3B1, AP3D1, AP3S1, API5, APOB, APOE, ARMC8, ATP5F1A, ATP5F1B, ATP5F1C, ATP5F1D, ATP5ME, ATP5MG, ATP5PB, ATP5PD, ATP5PO, ATXN10, DARS1, GOT2, NARS1, RARS1, SLC4A2
Column: 41598_2025_32898_MOESM1_ESM.pdf-5-AIMP2

Genes (34): ACTBL2, ACTR1B, ATIC, B2M, BABAM2, BAG2, BANF1, BCAT1, BLMH, BOLA2, BSG, BST2, BZW1, CACYBP, CAD, CALM1, CALR, CANX, CAPN1, CAPNS1, CLPP, CPD, DDX1, DDX18, DDX3X, DHX36, DHX9, EPRS1, GRK2, MTHFD1, PAPSS1, PFKP, PRKACA, PRKACB
Column: 41598_2025_32898_MOESM1_ESM.pdf-6-PFKL

Genes (35): ALCAM, CBX3, CCR1, CD151, CD44, CD59, CD63, CD81, CD82, CD9, CDC23, CDC42, CENPE, CHMP4B, CHMP6, CIT, CLIC1, CLIC4, CLTA, CLTC, CLTCL1, CMTM6, CNOT1, CNOT9, COMT, CPSF1, CPSF7, CS, CTSD, CTSS, IGF2R, KIF4A, M6PR, NUDT21, ZW10
Column: 41598_2025_32898_MOESM1_ESM.pdf-7-CSNK2B

Genes (31): ABRACL, ARCN1, C1QBP, CFL1, COG2, COG3, COG5, COPA, COPB1, COPB2, COPE, COPG1, COPG2, COPS2, COPS3, COPS4, COPS6, COPS7B, COPS8, COPZ1, CORO7, CPNE1, CPNE3, CTBP1, CTPS1, CUL1, CUL4A, MACROH2A1, NCAPD2, NCAPG, STAG2
Column: 41598_2025_32898_MOESM1_ESM.pdf-8-COTL1

Genes (35): ACO1, ACOT7, CAND1, CDK1, CDK2, CDK6, CDO1, CKAP5, CNDP2, COX4I1, COX5A, COX5B, CXCR4, CYB5B, CYBB, CYC1, CYFIP1, CYFIP2, DCD, DCK, DCTPP1, DERA, DOCK10, DOCK2, DOCK8, DRG1, DSG1, DSP, DSTN, DUT, ECH1, LAP3, MT-CO2, NUBP2, PHGDH
Column: 41598_2025_32898_MOESM1_ESM.pdf-9-CUL4B

Genes (36): ADAM10, APEX1, DDB1, DEF6, DHFR, DIP2B, DLD, DNAJA1, DNAJA2, DNAJB1, DNAJC5, DNAJC9, DPYSL2, LIG1, MCM2, MCM3, MCM4, MCM5, MCM6, MCM7, MSH2, MSH6, MVD, POLR1A, POLR1C, POLR2B, POLR2E, POLR2H, PRIM1, PRIM2, PRKDC, QDPR, RAD50, TOP1, TOP2A, TOP2B
Column: 41598_2025_32898_MOESM1_ESM.pdf-10-DRG2

Genes (33): DAD1, DBN1, DBNL, DCTN1, DMD, DNM1L, DNM2, DYNLT1, ECHS1, EDC4, EEF1A1, EEF1B2, EEF1D, EEF1G, EEF2, EHD1, EIF4A1, ELAVL1, ELMO1, ELOVL5, ELP1, EMB, ERH, ERP29, ETFA, ETFB, HUWE1, RPN1, RPN2, TRIM23, TUFM, UBR4, UFL1
Column: 41598_2025_32898_MOESM1_ESM.pdf-11-DDOST

Genes (38): CSE1L, DIS3, EEF1E1, EIF1AX, EIF2S1, EIF2S3, EIF3A, EIF3B, EIF3C, EIF3D, EIF3E, EIF3F, EIF3H, EIF3I, EIF3K, EIF3L, EIF3M, EIF4A3, EIF4E, EIF5, EIF5A, EIF5B, EIF6, ESYT1, ESYT2, ETF1, EXOC4, EXOC5, EXOC8, EXOSC2, EXOSC3, EXOSC4, SLC1A3, XPO1, XPO4, XPO5, XPO7, XPOT
Column: 41598_2025_32898_MOESM1_ESM.pdf-12-EIF4A2

Genes (32): ALDOA, ALDOC, CAPZA1, CAPZA2, CAPZB, FABP5, FASN, FDPS, FEN1, FERMT3, FLNA, FLNB, FLOT1, FMNL1, FN1, FTH1, G6PD, GEMIN5, GID8, GLMN, GLUD1, GMDS, GMFB, GMFG, GPI, GRK6, GRWD1, GSN, LGALS9, PRKCSH, SSRP1, USO1
Column: 41598_2025_32898_MOESM1_ESM.pdf-13-EZR

Genes (30): GAPDH, GAPVD1, GET4, GLG1, GLIPR2, GLRX3, GMPS, GNAI2, GNAI3, GNAQ, GNB1, GNB2, GNG5, GOLGA7, GOLPH3, GPN1, GRPEL1, GSS, GSTK1, GSTO1, GSTP1, GTPBP1, GYS1, HRAS, NMT1, NRAS, PYGB, RAN, SAR1A, SAR1B
Column: 41598_2025_32898_MOESM1_ESM.pdf-14-GFPT1

Genes (16): DKC1, GNA11, GNA13, GNB4, HAUS6, HBA1, HNRNPF, HNRNPL, HSPA1B, HSPA4, HSPA4L, HSPA6, HSPA8, HSPB1, HSPH1, RACK1
Column: 41598_2025_32898_MOESM1_ESM.pdf-15-GNAS

Genes (20): CDC37, H2AX, H2AZ2, H3-3A, HADH, HAT1, HDAC1, HDAC2, HINT1, HINT2, HLA-A, HLA-B, HLA-C, HMGB1, HTT, RBBP4, RBBP7, SAP18, SLC7A1, ST13
Column: 41598_2025_32898_MOESM1_ESM.pdf-16-HNRNP_C

Genes (38): AQR, FN3KRP, HPRT1, HYOU1, IARS1, ICAM1, ICAM3, IDH1, IDH2, IDI1, ILF2, IMPDH2, IPO11, IPO4, IPO5, IPO7, IPO8, IPO9, ITGA4, ITGA5, ITGAL, ITGB1, ITGB2, ITGB5, JUP, KIF11, KIF5B, KPNA2, KPNA3, KPNA4, KPNA6, KPNB1, KRT1, KRT2, KRT32, KRT78, KRT9, PPA1
Column: 41598_2025_32898_MOESM1_ESM.pdf-17-HMGCS_1

Genes (35): ACP1, ACSL4, BAG6, BRCC3, CD47, CD53, DCXR, GLO1, KARS1, KDM1A, KIF23, KNTC1, KYAT3, LAMP1, LAMP2, LANCL1, LARS1, LASP1, LBR, LDHA, LDHB, LIMS1, LMNB1, LNPEP, LONP1, LPXN, LRCH4, LRPPRC, LRRC57, LRRC59, LSS, SLC7A5, SPN, SSB, TMPO
Column: 41598_2025_32898_MOESM1_ESM.pdf-18-KIF14

Genes (30): ACADM, BUB3, CAPG, FIS1, MAPK1, MAPK14, MAPRE1, MAPRE2, MATR3, MDC1, MDH1, MDH2, MED11, METAP2, MIF, MISP, MITD1, MLEC, MMS19, MOB3A, MOGS, MRI1, MSN, MTA1, MTA2, MTCH2, MVP, PMPCA, RNMT, TOMM22
Column: 41598_2025_32898_MOESM1_ESM.pdf-19-MAEA

Genes (33): ABCC4, CYB5R3, GANAB, ME2, MPO, MTPN, MYADM, MYH14, MYH9, MYL12A, MYL3, MYL6, NAA10, NAA15, NACA, NAMPT, NCBP1, NCSTN, NDUFB4, NDUFS3, NLN, NONO, NPC1, NPTN, NUDC, NUP205, NUP93, PAICS, SCP2, SLC1A4, SLC1A5, SNU13, UBE2M
Column: 41598_2025_32898_MOESM1_ESM.pdf-20-ABCC1

Genes (34): DDX21, FARSA, FARSB, FKBP4, INPP5D, NAP1L1, NAP1L4, NIT2, NME1, NME2, NOP56, NOP58, NPM1, NPM3, NUCLEOLIN, NUP43, NUTF2, OLA1, OSTF1, OTUD6B, PEBP1, PEF1, PI4KA, PLIN3, PPIA, PPIB, PPIH, PRDX1, PRDX2, PRDX5, PRDX6, PSIP1, SACM1L, YBX1
Column: 41598_2025_32898_MOESM1_ESM.pdf-21-NXF1

Genes (29): ATP11C, ATP2B1, ATP2B4, BCAS2, DHX15, LCP1, PABPC1, PARP1, PCBP1, PCBP2, PECAM1, PFAS, PFDN2, PFDN4, PFDN5, PGAM1, PGK1, PHKB, PICALM, PIK3R4, PLAA, PLEC, PLS3, PLSCR1, PMVK, POTEE, PRPF19, PRPF8, PTBP1
Column: 41598_2025_32898_MOESM1_ESM.pdf-22-PIP4K2A

Genes (35): ADRM1, DDX17, DDX27, DDX46, DDX5, DDX6, LMBRD1, PA2G4, PCNA, PDCD10, PDCD4, PDCD5, PDCD6, PFN1, PHB1, PHB2, PLOD1, PREP, PSAP, PSMA1, PSMA2, PSMA3, PSMA4, PSMA5, PSMA6, PSME1, PSME2, PSME3, PSME4, PSMF1, PSMG1, PSMG2, PTGES2, PTGES3, USP9X
Column: 41598_2025_32898_MOESM1_ESM.pdf-23-NOP2

Genes (34): BUD31, CUTA, CYRIB, DIAPH1, ECPAS, EFR3A, EVI2B, FLII, FNTA, FRYL, LIN7C, MEMO1, P4HB, PARK7, PDIA3, PDIA4, PDIA6, PPP1R7, PRC1, PRMT1, PRMT5, PSMB1, PSMB10, PSMB2, PSMB3, PSMB4, PSMB5, PSMB6, PSMB7, RCC2, S100A8, S100A9, SCRIB, SET
Column: 41598_2025_32898_MOESM1_ESM.pdf-24-PSMA7

Genes (23): AHCYL1, DHX16, GDI2, NPEPPS, PCMT1, PDHB, PKM, PNP, PTMA, PYCR2, QTRT1, RANBP9, RDX, RP2, SEC24C, SEC24D, SEC31A, SELPLG, UNC13D, UNC45A, UNC80, YIPF3, YIPF5
Column: 41598_2025_32898_MOESM1_ESM.pdf-25-NUDT16_L1

Genes (40): G3BP1, G3BP2, IQGAP1, IQGAP2, PTPRA, PTPRC, RAB10, RAB11B, RAB13, RAB14, RAB1A, RAB1B, RAB21, RAB2A, RAB35, RAB4A, RAB5A, RAB5B, RAB5C, RAB6A, RAB6C, RAB7A, RAB8A, RAB8B, RAC1, RAC2, RALA, RALB, RAP1A, RAP1B, RAP2B, RAP2C, RASA2, RASA3, RCC1, RFC2, RFC4, RGS19, RPA3, UPF1
Column: 41598_2025_32898_MOESM1_ESM.pdf-26-RANBP1

Genes (28): ATP2A2, BRIX1, CROCC, EMG1, FBL, MAT2A, PRPS1, PRPS2, RALY, RBMX, RHOG, RHOV, RNH1, ROCK1, ROCK2, RPA1, RPP30, RRM1, RRM2, RRP12, RSL1D1, RTN3, RTN4, RUVBL1, RUVBL2, SCARB1, SCFD1, WDR12
Column: 41598_2025_32898_MOESM1_ESM.pdf-27-RPA2

Genes (30): ESD, NANS, NEK9, PAK2, PAK4, PPP1CA, PPP1CB, PPP1CC, PPP2CA, PPP6C, PPP6R1, PTPA, SCAMP2, SCAMP3, SFXN3, SH2D1A, SHMT2, SRGN, SRP14, SRP68, SRP72, SRPRB, SRSF1, SRSF10, SRSF11, SRSF3, STAT1, STK26, STRAP, VRK1
Column: 41598_2025_32898_MOESM1_ESM.pdf-28-SCAMP1

Genes (26): ATP1A1, ATP1B3, DDX39B, MTAP, PDS5A, PDS5B, SLC2A1, SLC2A3, SLC4A7, SLC5A6, SLC6A6, SMS, SNRPB, SNRPD1, SNRPD2, SNRPD3, SNRPE, SNRPF, SNRPG, SNX6, SORD, SPTAN1, SPTBN1, SRM, SSBP1, SUMO2
Column: 41598_2025_32898_MOESM1_ESM.pdf-29-SUDS3

Genes (32): HSPA9, MTREX, OXCT1, SAE1, SDHA, SF3B1, SF3B3, SF3B4, SF3B5, SF3B6, SFPQ, SMC1A, SMC2, SMC3, SMC4, SND1, SOD1, STIP1, STMN1, STOML2, STX4, STXBP3, SUGT1, SURF4, SYMPK, SYNGR1, SYNGR2, SYPL1, U2AF1, U2AF2, UBA2, VAT1
Column: 41598_2025_32898_MOESM1_ESM.pdf-30-SF3A1

Genes (34): BTF3, CCT2, CCT3, CCT4, CCT5, CCT6A, CCT7, CCT8, DTYMK, ELOC, PRDX3, PURA, RHOA, TAGLN2, TALDO1, TARDBP, TARS1, TCP1, TFRC, THBS1, THOC1, THOC2, THOC6, THOC7, THOP1, THYN1, TK1, TLN1, TMX1, TP53RK, TRA2B, TRIM28, TXN, TXNL1
Column: 41598_2025_32898_MOESM1_ESM.pdf-31-SDCBP

Genes (32): EIF2B1, EIF2B2, EIF2B4, GART, GCN1, HADHB, METTL1, PRSS2, RTCB, SSR1, SSR4, TKT, TM7SF3, TM9SF2, TM9SF3, TM9SF4, TMC8, TMED10, TMED2, TMED4, TMED9, TMEM33, TMEM97, TNPO1, TNPO3, TPI1, TPM3, TPM4, TPP2, TPT1, TSN, TSNAX
Column: 41598_2025_32898_MOESM1_ESM.pdf-32-VCP

Genes (33): AGTRAP, COQ6, CSK, LSM2, LSM3, LSM4, LSM6, PRPF31, PTPN14, SNRPA, SNRPA1, SNRPB2, TBCA, TBCB, TBCD, TNFAIP8, TTLL12, TUBA1A, TUBA1B, TUBA1C, TUBA4A, TUBB, TUBB3, TUBB4A, TUBB4B, TUBB8, TUBG1, TWF2, U2SURP, USP14, USP39, WARS1, YARS1
Column: 41598_2025_32898_MOESM1_ESM.pdf-33-PRSS3

Genes (33): ATG3, GOLT1B, HACD3, MYO18A, MYO1G, OTUB1, RPS27A, UBA1, UBA5, UBA6, UBE2D3, UBE2K, UBE2L3, UBE2N, UBXN1, UCHL3, UGGT1, UGP2, UMPS, USP5, USP7, VAMP3, VARS1, VPS13A, VPS13C, VPS16, VPS26A, VPS26B, VPS29, VPS35, VPS4B, VPS53, VTA1
Column: 41598_2025_32898_MOESM1_ESM.pdf-34-USP24

Genes (18): HVCN1, KCNAB2, NSF, PEPD, SEC22B, SKIC8, SMU1, VAPA, VDAC1, VDAC2, VDAC3, VIM, WASF2, WDR1, WDR75, WDR82, XRCC5, XRCC6
Column: 41598_2025_32898_MOESM1_ESM.pdf-35-VAMP7

Paper: PMC12749100
